Source: Rummagene, which extracts columns of genes from supplementary tables. Genes are given as human symbols even where the study used another organism, and not in the table's order.

Genes (1555): COPS8, LAMA5, MCOLN1, ITGB1, RPS6KA1, CILK1, C14orf119, ATRAID, DYRK2, KIAA0513, ACVR1, SMARCA5, TSPYL1, HSPG2, IKBKB, ACVR2B, TRIM33, MTA3, KDM5A, C17orf67, EIF2AK1, C1orf159, XYLB, FGFRL1, DMRTB1, SLC38A1, TAOK1, NR2C2, COPA, GNE, TIMP1, EFNA4, ACTL6A, CPD, DMAP1, EMC1, KATNIP, AK9, PEAK1, TMEM87A, BCR, TMX3, COPB1, CSNK1G2, HLA-F, SP100, ZFAT, IP6K1, PLK3, ATP1A3, PRKAB1, TEDC1, TLR8, PVR, DSG2, ROCK2, ACP2, LYRM2, PDPK1, BAZ2A, ULK3, ITGAV, TSPYL2, RAB5C, C8orf58, CPLANE1, STAT2, SETD3, HMGB2, BST2, FASTK, ACTR5, PWWP2A, IL6ST, MFGE8, JADE2, BRD3, ITGAE, LTBP3, BAIAP2, AXL, APLP1, RUNX2, NLK, WEE1, IL17RD, VN1R2, PAK1, ABCA7, POLR2F, CADM4, KRT25, MR1, POMK, KMT5C, CD63, ATF5, RIOX2, TRIM24, ERN1, ITGA6, RLIG1, PRKAR2A, SMIM7, TMEM87B, RPL30, BSG, FAT1, CNNM3, IGSF3, RFX1, CANX, BTAF1, KAT8, SEMA4F, POLR2A, PSMC2, LIMK1, NOTCH2, HP1BP3, MIER1, MAPK11, HDGF, CREBBP, ITGB5, DIDO1, KIAA1671, MAPK3, EPC2, UHRF2, BET1, NADK, CCDC126, SMARCB1, RCOR3, MAST3, PPARD, CAMK1, MBD6, TRIM42, FIRRM, DGUOK, MLLT3, ILRUN, DGKD, PSMC4, ACTR6, ACE, CD46, C9orf78, GPC4, CHLSN, FEZ2, TBK1, NECTIN1, CLK3, CEBPB, POU4F2, SNRK, DYRK4, MAP2K4, STRADB, ZNF766, IL4R, ADAM15, FRAS1, CMC1, SIRPA, SMC1A, PARP2, C19orf47, BORCS6, CD59, ARID2, STK24, ICAM5, EBF1, CLMB, PHF12, ENPP4, TKFC, TSPYL4, BACE1, NT5E, NSD3, TARDBP, SEMA7A, HSPBAP1, CDC42BPB, PRDM8, BTN2A1, RBBP5, STK32C, TSSK4, KDM1A, PIP4K2A, NRBP2, PLK1, MAP2K3, MAP3K3, MFAP3L, PFKM, SLC8B1, RPL11, NPSR1, PRPS2, MAPK7, NBN, SEMA4D, MTA2, DBF4B, PRKAB2, PRDM4, PIM2, REX1BD, ADAM22, ABCA5, IL10RB, CSNK2A1, TM2D3, STK36, HDAC1, GPC1, SEMA4B, ARLN, TAS2R9, RPS9, PDCD1LG2, GSK3B, MAPK14, ST3GAL4, PI4K2A, SMNDC1, ZNF593OS, MLLT6, SMARCA4, DNAJC2, SETDB1, NSD1, EP300, PTTG1IP, PEX39, MAP4K3, YY1AP1, ING3, ARID3B, NEO1, EGFR, LTK, VRK2, RPS27, SMYD3, QSOX2, STK38, SP140L, LRP11, PHF14, DGKI, ACVR1B, AKT1, ACVR2A, TAF8, PLAGL1, PHF6, JMJD8, EVI5L, HDAC4, CHD1, CPQ, TOP6BL, CLU, SETMAR, JAK2, CD109, MBD3, ITGA2, EEF2K, ALCAM, PRKCE, PIWIL3, REV1, TCTN2, ERBB2, CDK13, PRKAR1A, PHKG2, CSNK1G3, PIK3CA, ATPSCKMT, ITPKA, SLC39A6, SLCO3A1, EPOP, NPC1, STK16, PHF13, MAP3K8, CAMK1D, SEMA6B, PRKCI, PAX5, SMARCAD1, RAD21, ZHX1, C6orf132, RPL36, SGK1, HDAC8, ITPKB, COQ8B, MAST4, MRGPRD, KDM4B, MAPK15, KDM1B, FAM171A1, PRDM10, C8orf76, ANO6, ATAD2B, KSR1, CHMP4C, RERE, ADGRA3, SUPT7L, PTPRF, ETNK1, BRWD1, MAPK9, PDK3, PRMT6, FYN, PHKA2, C1orf53, NFKB1, SETDB2, ASF1A, GPR107, EPHA1, HNF4A, SMARCAL1, LHX5, G2E3, SETD2, CDK6, TYW5, NDUFAF8, NEK7, VDR, KMT2E, SRRM2, LYN, C6orf141, MAP3K7, TLK2, RYK, AURKB, ATP6V0A2, EED, PIN1, BZW2, RIOK1, CHAF1B, PIK3CB, PXK, SPHK2, PIK3C2B, NAGK, TNFRSF25, TDRD3, TRIB3, NOPCHAP1, ARID3A, TGFBR3, MAPK13, MATCAP1, STK11, ASCL2, YEATS2, GPI, DYRK1B, KIAA0930, ULK4, MPP3, PRKDC, LRP10, TCF12, BUB1, FGFR2, PLBD1, WDR82, SLC12A9, CRELD2, CSF1, SIRT3, ACTR3, RPL34, CDK12, SMARCD3, LTB4R, TADA2B, DYRK3, RXRA, NR2C1, PHIP, ERBB3, UHMK1, NXPH4, C19orf44, RPTN, SLC9D1, CCDC80, PHF7, ATG5, MAN2B2, ATAD2, TRIM28, ALKBH1, PIP5K1A, SETD1B, PPARA, NUP205, KLHDC4, ITPK1, PRMT9, KLF5, RPS19, MIA3, ITGA5, JADE1, FAS, CDC5L, RHBDF2, SEMA4C, NRBP1, TBCK, RAB2B, TTBK2, TEC, SEMA3A, SCYL2, DNMT3A, SLC29A1, ATRN, PRR12, PIP4K2B, MTA1, WHR1, TRAPPC14, RPS11, PWWP2B, MAP2K1, CLK4, CABP5, PODXL, KAT2A, TMEM35B, TK2, TFPI, IGF1R, NR1H3, NR1D2, CRYGB, MFAP3, KIAA0040, DPP7, PSMD1, IFI30, SLCO4A1, COPS4, PHF21A, RNF13, EPHB2, RPS6KB2, GABRB3, SGCB, ZFTA, C1orf50, ADCK5, TAOK3, PKM, NME6, TMX4, DNMT3B, PEAR1, HFE, SLC3A2, NKAPD1, LBR, ARID5A, COPS6, ICAM2, ITGA3, NECTIN3, DMXL2, PRKAG1, LRP1, HROB, NUP98, GK, MAGEB3, PSIP1, SCMH1, JARID2, SUV39H1, PAPSS2, PHF8, EMB, MELTF, EPC1, SNAPC4, SORT1, PRKCQ, BRD4, TM2D1, SIRT7, PIK3C2A, HDAC3, OBSCN, TMEM131L, CAMK2G, CALM1, ANGPTL4, MPND, CRKL, IPMK, CHRAC1, ZDHHC5, HEG1, TP53RK, CD274, TRIR, RIOK2, TJP1, TNK2, L3MBTL1, PDK1, KDM7A, JAK3, TRIO, GARRE1, EZH2, CARM1, OTUD6A, AK2, TPK1, IL17RB, DAPK1, UCK2, CCT2, PRMT2IP, NLRP5, FBXO10, JPT2, CHD6, BRD1, ECE1, MKNK1, TSC2, RARG, MAP3K14, NUP93, MSL3, PRKAG2, RFK, BBX, HNRNPK, TCF19, STK26, PGAP6, GRK4, TLR1, KDM6B, GATA4, PMVK, CASK, HDAC2, DEAF1, IGSF8, UBTF, HLA-C, PIK3R3, C1orf115, CNTNAP1, MYOF, BMP1, PRKAR1B, RPL3, BRME1, SMARCA2, STAT5A, TAS2R13, ITPKC, CALM3, ZHX3, PRMT7, SMYD5, CDK2, SLC39A14, RIOK3, CHUK, TOX2, DLG3, PRMT5, TEDC2, SCYL1, MARK2, NPR2, PWWP3A, WNK1, RSAD1, TAAR8, CA12, STIM1, SPPL2B, MAPKAPK3, ACTR8, LIMK2, NTPCR, NKX2-2, PFKFB4, TJP2, EHF, ITFG1, RCOR2, LAMB1, ARAF, BAHD1, PLXNA1, RUNX3, MASTL, CDK9, SEMA4G, CHEK2, SHLD1, GALNT1, MYC, TRIB1, UBR7, PLK4, TTYH2, FAM234B, FAM174A, GUK1, PANK3, POLK, TLR4, RPL35A, IGF2R, KDM5B, ADCK2, GALK2, ICAM1, BMPR1A, MAPK12, SIRT6, RAD18, HDAC11, CBFA2T2, KAT5, INSR, PDXK, CDIN1, PALS1, KDM3B, HAT1, TNK1, SUZ12, PTPRG, CD83, C3orf38, SCARB1, ASIC1, SHPRH, RAF1, PLTP, SPMIP4, EP400, CLEC2D, CDK4, BCKDK, SPPL2A, EZH1, EXTL2, EHMT1, P3H1, RAD54B, ARID4A, DLG1, ETS2, AKT2, MBD5, EIF2AK3, TMCC1, TRAK2, WNK2, CADM1, PCK2, NR4A1, CSK, LAMC1, DLG4, RMC1, DCBLD1, BMP2K, PHF1, SEMA3C, UBE2A, EFNB1, MECOM, JAK1, MLKL, RARA, NR2F1, RAD54L2, HIPK3, CLOCK, NR2F2, HMGN3, NIPBL, VEZF1, NUP133, ABCC1, TRERF1, MORF4L2, NEK2, VEGFA, SPHK1, CDK20, INO80C, KMT2C, IL1RAP, MPZL1, CHMP2A, CYBC1, HLA-B, KMT2D, SEZ6L2, CRIM1, FAM241B, ASXL1, ABL1, CNNM2, TXNDC15, AGK, C2orf72, BOD1, RBX1, PODXL2, CD276, INF2, FBXL19, TADA2A, PI4KA, SRCAP, BMPR2, ILK, HTR3D, ATP1B1, GMEB2, LMAN2L, INO80E, ADORA1, SLC12A6, VSIG10, CDCP1, RXRB, KRT74, AK1, CDK1, PHRF1, PTPRK, BRSK1, PAN3, APLP2, DYRK1A, CAMKK1, TYRO3, ZHX2, ACTN1, TLR6, ADAM10, HBP1, MAPK1, RPS6KL1, PHF19, STK17B, FN3K, BRD10, C1orf21, DGKA, DAPK3, PHC3, MPP2, PRMT1, RPL18A, IKBKG, YBX1, RPS6KC1, NAP1L5, TMEM177, CACHD1, FAM171A2, ITGA7, MYSM1, S1PR2, RPS6KA4, MBD4, C12orf43, LDLR, PHF3, SMARCE1, TMED7, PFKL, DTYMK, BRPF3, KAT6A, MTOR, CXCL16, ATR, ZNF775, ATP1B3, CRLF1, MAPK8, TM9SF3, KIRREL1, TMEM9, CMPK1, KIAA1958, C4orf36, KAT7, GON7, RNF2, SIRT5, CBX8, MAPKAPK5, ADCK1, TWF1, AK6, MARK3, TCF20, CTCF, TMEM132A, NCOR1, CLDN12, PIP4K2C, CKS2, CIC, MBTD1, BLTP1, CLK1, TRPM7, SMYD2, NME3, CDK10, SETD4, LUZP4, PIK3C3, SSR1, PKMYT1, AKT3, BRD9, NSD2, ZNF57, MTRES1, RPS24, ST3GAL1, TIMM29, MAP3K21, PKN1, IL13RA2, SPINDOC, DMTF1, BTN3A3, NUP54, MERTK, TPBG, LATS2, MAST2, CHMP4B, SETD1A, PYGO2, TLK1, KAT6B, CHKB, CDK16, RNASE9, CD40, TGFB1, TTK, STAT4, PTPRA, CBX7, ZNF821, POLR2D, CXorf38, ACTR2, GRK6, TMEM231, RPL5, MATCAP2, AAK1, FBXO11, TTYH3, ZNF585B, ABL2, SMARCD1, MED12, GAK, DGKG, PARP3, SETD6, KTI12, MICB, C3orf62, WDR11, HERC2, NCOA3, JUN, C6orf62, CXXC1, PLXND1, F3, CDC14B, MAP3K1, ZMYND11, CCDC90B, RNF130, NPM1, AK3, C10orf88, DNAJC1, YEATS4, SLK, RNF20, MMGT1, ADAM9, PANK1, KAT2B, JMJD1C, NCOA1, JMJD6, JAG1, ALDH18A1, NHSL3, RAI1, TFRC, PI4K2B, BRD2, C12orf60, SANBR, MLLT10, C9orf40, TAF1, CSNK1G1, BCL3, PROCR, SEL1L, DYNC2H1, LAMP1, LMAN2, C20orf96, GMEB1, MST1R, KDM4A, NCSTN, SERPINF1, MORF4L1, M6PR, SPI1, PRKD2, TTC31, EIF2AK2, HIPK1, ELP3, COPS2, FGGY, C1orf122, PABIR2, DLX1, C14orf93, CBX1, HIRA, MAP4K2, GSK3A, NPTN, DOT1L, MAP2K7, ATF7IP, TNFRSF14, KMT2B, STAT1, RSF1, PSMC1, PKN2, TAAR1, LTBP1, TERF2, CDK8, PRPS1, BRWD3, CLBA1, BARD1, RIPK1, ALPK1, MAP3K9, SIRAL1, CCDC32, POU2F2, TRDMT1, NRP2, OR52E8, FIP1L1, PASK, KRT9, ROCK1, CHKA, HDAC5, ASXL2, RUSC1, KIAA2013, PAXIP1, PRKX, DEFB129, NEK6, STK10, MAP3K20, RBBP7, DDR1, BCAM, ENO1, SAGE1, PTPRJ, CAPNS1, QSOX1, NEK9, IP6K2, TMED4, MAP4K5, STRADA, TANK, GALK1, TMEM175, SLC2A1, SIK3, STK39, SLC29A2, LYZL6, FKRP, DPF1, SUV39H2, ATP1A1, HLA-E, ARK2N, ORC2, KMT2A, THRA, SIN3B, RPS3A, TPH2, KDM2A, SUDS3, RADX, LRRK1, KMT5A, PINK1, RNF149, UGT8, ENPP1, TMEM164, PARP1, GRN, ZNF814, C6orf120, STK40, ING1, WNK4, EFNB2, SLC39A10, SATB2, EPHB4, BCAN, BCL11A, SATB1, PDS5B, PRKAA1, LRP4, VMA22, ASF1B, SRPK1, SLC7A5, PKDCC, FN1, NUP210, CDK17, SMC2, AKAP1, DCBLD2, LMBR1, DGKE, STK35, PHF20, SLC23A2, PRKD3, KDM6A, PHF10, HUNK, ADAM17, CELSR2, GLG1, MAP3K6, CRACD, MKNK2, MAP3K2, MECP2, SMARCC1, LAMP2, SMG1, PRP4K, MTF2, IL22, TRIM66, AKAP13, FGFR1, NOTCH1, CCDC107, UHRF1, ALG13, ZNF493, ALK, JMJD4, OGA, MOSMO, PSMB2, MDM4, HLA-A, ADGRE5, OXSR1, ITM2B, TMED9, RCOR1, ZNF892, STK4, RELL1, ROBO1, ARID4B, SAR1B, E2F7, NR1D1, EFNA1, PSMA3, GLYR1, TGFBR1, STK25, MVK, BAZ2B, NEK4, IL27RA, HDAC9, MDM2, STAT3, RPS7, RIPK2, ZRANB3, FCRL4, PSMD7, CDC7, INTS15, JADE3, FAM174C, TLR7, C6orf47, ESR1, HELLS, ATM, GDF15, IL17D, ULK2, PBRM1, SIK2, JPT1, NEK3, PLXNB1, UQCC6, ZSCAN21, PHKB, ZSWIM9, PRDM11, NLGN2, STK3, SFMBT1, PRSS23, FMR1, CACNA2D1, SPATA16, IL13RA1, PSKH1, CD164, DSTYK, TNFRSF21, BUB1B, PLPP1, MINK1, SLC29A4, ATP6AP1, PDIK1L, ATF7IP2, FAM221A, SIRT2, ULBP2, BATF, CHD8, BTD, TLR2, CHMP1A, PIEZO1, DGKH, IFNAR1, TNFRSF1A, LRP12, MAPKAPK2, SIDT2, CBX5, MOK, PHF11, SPRING1, ULK1, MIER3, BPTF, RXFP2, COQ8A, IFNGR1, USF1, GRK2, PTEN, CREG1, SLC6A6, RTN4R, CHD4, PHF20L1, PI4KB, CAMKK2, CLK2, SLC44A1, TRAF7, PRMT3, NR2F6, CALR, ERCC6, CERK, ASH1L, ZMYND8, PIGT, CSNK2A2, NR1H2, ORC1, L3MBTL2, RPS13, SUCO, FZD4, OLIG2, MSH6, SETD5, LAMB3, PALS2, MAP3K4, PHKA1, BCLAF3, CSNK1A1, BDP1, SMC4, KDM3A, ADGRG6, RAB38, TDRKH, TERF1, PKN3, LAMB2, MAP2K5, GNPTG, GRK3, C1orf198, CHD2, LNPEP, SRPK2, SMIM29, TLR3, INTS12, TLR5, NTSR1, CD68, ATRX, ACHE, PBK, OR9Q2, NME7, NCR3LG1, PRKCZ, RPN2, TNC, LAMA1, PDS5A, CDK7, MAP3K10, MGMT, NEU1, ELF1, BRD8, ARRB2, C3orf18, ZNF2, C12orf76, DCK, PES1, DAG1, BAZ1A, PLAU, NCOR2, MTNAP1, PLXNA3, CDYL, EPHA2, IFT56, MPHOSPH8, HIF1AN, GRK5, GARIN3, UCKL1, PRDM15, SLC46A1, STC1, FCSK, HYAL2, NRP1, C2orf42, C5orf34, KIAA0232, VDAC1, FGFR4, DPF2, SMYD4, CYP7A1, RPS6KB1, SP110, MICA, RALB, CHMP5, DNMT1, AGRN, MCRIP2, CYTH1, ZGPAT, FAM241A, DMPK, L3MBTL3, PSMD6, SND1, IL38, HIPK2, PLAUR, CTSD, CDK5, ING2, WDR5, KDM4C, PRNP, OXSM, PAK2, ICAM3, ZNF827, EFNA5, NAGPA, LTAP1, PTGFRN, CASD1, PIK3R4, ARNT2, PLXNB2, TMEM179B, RPL27, RSKR, SCML1, SIN3A, KITLG, ACTR1A, DMRTC2, EPCAM, PFKP, SMARCD2, DLG5, CHD7, ANKMY1, DGCR2, CHD9, EIF2AK4, NEK11, HDAC6, MNT, SUSD1, SMC3, LTBR, KDM2B, TGM6, CRTAP, BRAF, SETD7, INO80D, C6orf136, RUNX1, IRAK1, TGFBR2, TMEM144, SYK, CD47, PRMT2, ING5, EHMT2, ARID1A, IKBKE, SLC4A7, SLC9A1, ITGAX, KDM5C, NAT10, COL6A1, PDK2, NME4, COPZ1, CERT1, CDC42BPA, ESRRA, CGN, MAP3K5, CHAF1A, NDUFA10, SSR2, INO80, PTK7, PRKCD, CYTH2, MAP3K13, CHD3, PTK2, TDRD7, CHEK1, UBE2B, STK38L, STAT5B, FXR1, HK1, PSMD11, CHD1L, PSMB3, ABCG8, MIS18BP1, MAGI1, MAP3K12, TET2, TWF2, TNIK, DNAAF10, MIER2, FSAF1, KIAA1143, PGK1, TP53BP1, CPZ, STK17A, CD44, JAG2, ITPRIP, SLC12A7, RPS6KA3, SSRP1, MEGF8, ADH7, CDK19, PHC2, IL17RA, KMT5B, F11R, IRF4, NCLN, LIMCH1, ARID1B, PAK4, HDGFL2, OC90, OSTM1, AIRIM, TOPBP1, POLA1, CALU, IRAK4, TTF2, PFKFB2, BRD7, FGFR3, MET, VRK1, MELK, MRGBP, CCDC171, DBF4, BAZ1B, SP1, CD55, SMARCC2, RPN1, RPL9, VRK3, SCYL3, DGKQ, PBX3, ERCC6L, CNNM4, JUND, KRT77, PRKACA, RPS8, MAIP1, RUVBL1, POLR3K, HMGN2, PHF23, C15orf61, NECTIN2, HNF4G, CKB, TET3, HDAC7, GLMP, ULBP3, RNF40, RAB5IF, REST, SNORC, LRP5, FER, TP53, TESK1, PANX1, COASY, AMIGO1, TBXA2R, NR6A1, KDM8, PLA2G2E, TK1, CDK5R1, CIT, ADK, NPHS2, TAOK2, IFNAR2
Column: 41417_2025_874_MOESM4_ESM.xlsx-gRNA_Design-Ensembl_gene_ID; 41417_2025_874_MOESM5_ESM.xlsx-Screen-Ensembl_gene_ID

Genes (1544): KRT9, MTOR, NME3, RELL1, PTPRG, DPF1, INTS12, EGFR, MECOM, ADAM22, PLXNA1, PAPSS2, PRSS23, ULK3, DMTF1, TYW5, BOD1, PSMD1, RPS6KA1, ITGB1, NEK9, ENO1, EBF1, C9orf78, ADAM17, JMJD1C, SMARCD2, MPP2, ADAM15, PHF14, SPHK2, BUB1B, CADM4, ACTR5, ITPKB, JAK2, GON7, ITGAV, SMC1A, CALU, PPARD, NCSTN, SEMA4D, MAP3K8, JMJD4, PLBD1, RAB38, CCDC107, PTK2, SLC4A7, KAT8, UBE2A, ENPP1, TLR6, CABP5, OC90, CRKL, TSPYL2, ETS2, SMARCB1, ASF1A, ICAM1, RARG, PXK, GATA4, KDM2B, RAD54L2, BORCS6, PODXL2, COASY, MORF4L1, ZMYND11, DIDO1, TSPYL4, DYNC2H1, EPCAM, MCOLN1, NKAPD1, MAPKAPK5, RUNX1, PCK2, SEZ6L2, FAM174A, DBF4, BRSK1, C1orf21, TERF1, SND1, NHSL3, PLAU, STK38L, ARID3B, GLG1, CACHD1, KMT2E, PDK1, RPS8, CHMP2A, TNFRSF25, MAP3K5, ACTR3, COPS6, RPL34, GARRE1, CRLF1, CLBA1, IGSF8, SIRT3, MAP3K12, C2orf42, TDRD7, RAD18, PHF8, RPL11, PRMT2, PFKP, SMARCAD1, MERTK, SPRING1, KMT5A, RSF1, SLC2A1, BAZ1A, CLU, KMT2C, BBX, GRK4, KDM4A, TP53RK, MAPK3, KMT2D, MORF4L2, TM2D3, TRIO, HMGN3, HFE, TTF2, SEMA3C, GUK1, MEGF8, IL17RA, ZNF57, MAST3, KDM6B, PTPRJ, WDR82, HTR3D, ZSWIM9, SP1, PIK3CA, PTPRA, FKRP, RPL27, CSF1, PARP1, MET, AKT3, PARP3, DMAP1, CCDC90B, DEAF1, FGFR3, SETD3, LMBR1, CD59, NME6, ACVR1, C6orf132, WNK2, SMYD5, INO80, TRAK2, NR1D1, SEMA7A, PIGT, CHD3, RPL3, KMT2A, DNMT1, ABCA5, GPC1, SETD7, MAP2K4, EHMT1, HLA-C, HERC2, BRD3, ZNF493, TANK, CAMKK2, KIAA1958, RARA, PAXIP1, MLKL, DYRK2, ACTR1A, LRP11, CGN, STAT2, SCYL1, CHD7, TMX4, RHBDF2, DMRTB1, STAT5B, ATRN, SPPL2A, TYRO3, BARD1, NT5E, DEFB129, PHF11, TLR5, MAP3K6, RPS6KA4, PRKAB2, NSD2, SLC39A6, FIP1L1, SMARCAL1, KDM1A, CNNM2, SGCB, NR4A1, EFNB2, PSMA3, LRP5, ADK, PRKAR1B, ETNK1, SNRK, RNASE9, SLC7A5, YEATS2, KDM3A, KIAA0040, MAP2K7, TNIK, MRGBP, PFKM, SRRM2, CADM1, FN3K, PI4K2B, UBTF, RUNX3, MPZL1, PDS5B, SMARCA2, JPT1, TXNDC15, SIN3A, TRDMT1, POLR2A, CLK1, AMIGO1, PKM, POLR3K, SETD2, RPS27, SP100, MYSM1, FAS, LBR, STK16, HIPK1, ALPK1, GRK6, BCAM, TAS2R13, PHKB, LAMP1, BMPR2, NRP1, TEDC2, NRP2, BUB1, TK2, SEMA4G, IFI30, LTBP1, ADCK5, ATG5, PHF21A, PHF10, PSMD7, ITGA2, SCARB1, PLK1, KIAA0513, EHF, CPLANE1, MECP2, LTAP1, SCYL2, TRIM24, TFPI, FZD4, NR1H2, DGKG, SETDB2, HDAC7, TNFRSF14, ATP1A1, HIF1AN, CHAF1A, CTSD, LAMB1, PHKA2, TLK1, RPN2, ZRANB3, IKBKB, NECTIN1, CD109, PDIK1L, ITGB5, C19orf44, PSMD11, NEK3, AKAP13, SMC4, ASH1L, LMAN2L, L3MBTL2, CD276, NOTCH2, BAZ1B, ACE, ABCG8, TMX3, FAM174C, SLC12A7, PRDM10, PSMD6, SAGE1, MPND, SEL1L, POU2F2, FGFR2, CALM1, STK32C, IFNAR1, CDK17, FCSK, SETMAR, ROBO1, PABIR2, C12orf76, NCOA1, MATCAP1, CDYL, RNF149, TLR3, VRK1, VRK2, EFNB1, FAM241B, SLC38A1, MSH6, CSNK2A1, DLG1, SGK1, MIA3, ZNF821, CCT2, DLG3, GPC4, POLK, NAP1L5, PRDM4, SANBR, YEATS4, IP6K2, MBD3, LIMCH1, STRADA, MASTL, PLXND1, TJP2, PDS5A, MIER3, RLIG1, PTPRF, G2E3, STK10, POMK, CHMP1A, STAT3, TRIM33, SHPRH, ORC1, TFRC, PRKAR1A, IL17RD, IL38, BRME1, RNF2, TDRD3, ASCL2, MLLT3, PFKFB2, MAPK14, CDK12, DDR1, C6orf62, AK1, ULBP2, ING1, LYZL6, C8orf58, AXL, NPC1, IL17D, ATF5, ZNF766, KAT6B, ELF1, COPB1, MTRES1, FAM221A, GALK1, MELTF, WNK1, PDK2, BRD7, ELP3, TMEM164, CDK5, SLC12A6, WDR11, SORT1, STK17B, CANX, BZW2, GAK, TBCK, TET3, ABCC1, BRD4, PAN3, DMXL2, PHF7, DMPK, CYTH2, AK3, STRADB, ITPRIP, TGFB1, EMB, KDM8, TBK1, C1orf50, TAF1, EP400, TMEM177, CPQ, RNF13, EPC2, HROB, PROCR, IL10RB, PHF12, MIS18BP1, CBX1, PDXK, STK39, ARID1A, PLAUR, ARNT2, ANKMY1, KDM5C, LRP1, ALDH18A1, DYRK4, SIK2, PRDM8, RUSC1, PAX5, JMJD8, MAP4K5, PRKX, PRR12, PHF23, SMARCC1, ULK1, STAT4, TLR1, CELSR2, CDC42BPA, HMGN2, IGSF3, TP53, PEAR1, RIOK2, PIP5K1A, NUP210, BPTF, CHMP5, CRYGB, TCTN2, C1orf122, KDM4C, PKDCC, CYBC1, ICAM2, LAMA5, DOT1L, CAMK1D, CMC1, UCKL1, HIPK3, JAK1, KMT5C, IL4R, LAMC1, CHD1, EZH1, HK1, C5orf34, ITGAX, LIMK2, PKN2, IRAK4, BRD1, HLA-E, PRMT7, ACVR1B, TTYH2, LYN, CHLSN, RPS11, C1orf198, TIMM29, ITGAE, NEK7, DGKA, CDC14B, F3, CLEC2D, TCF19, HDAC9, C14orf93, GALNT1, TM2D1, PHF6, ACTR6, PTEN, LUZP4, ESR1, CXXC1, OBSCN, MBTD1, PANX1, BDP1, TOX2, SMARCA5, PHF1, KDM6A, PHRF1, C1orf159, VDR, TMEM131L, PVR, NME7, GNPTG, IP6K1, SETD6, BCLAF3, RADX, KSR1, DMRTC2, RFK, TAOK3, MST1R, CIC, TSC2, CCDC80, FBXO11, CRTAP, STK26, PRPS2, RAB5C, ACHE, HDAC2, IL13RA2, MICB, UBE2B, SERPINF1, SCML1, ZHX3, VEZF1, RMC1, C14orf119, NR6A1, CDK7, OTUD6A, TLK2, PKMYT1, DLX1, CAMK2G, RNF130, TRIM66, PEAK1, CRELD2, SIRAL1, CSNK1G1, CDC42BPB, ROCK1, C8orf76, NBN, STK35, CD47, SRPK2, REST, ATAD2B, MATCAP2, C1orf115, TCF20, RPTN, TLR7, JADE3, MLLT10, GRN, M6PR, ZNF585B, FAM171A1, BRPF3, TET2, NR1D2, RIOK1, MAP3K9, RXRA, AAK1, MAP3K3, ESRRA, ATP1B1, INF2, STK4, CDC7, NR1H3, LAMB3, MAPKAPK3, NR2C2, EXTL2, INTS15, GARIN3, RTN4R, PSMB3, TNK1, MED12, PRKCE, STK24, MPP3, VN1R2, IPMK, WEE1, TMEM87B, GRK5, GK, NR2F2, MAP4K3, TADA2A, ARID5A, BST2, EFNA1, BAZ2B, MTA3, DGKH, YY1AP1, SRPK1, EED, PHF20L1, FSAF1, CA12, TAOK2, CASK, SP110, IRF4, CLK4, PHF19, MYC, SLC29A1, CDCP1, MAP2K1, LYRM2, RPS3A, SMG1, RAB2B, C17orf67, PI4K2A, SMYD3, PLXNB2, NEK2, TM9SF3, LTBP3, IL17RB, PLXNB1, HSPBAP1, MAPK7, SEMA3A, KDM1B, RPS6KC1, TRAF7, CEBPB, PHIP, COQ8A, NECTIN3, SLC29A2, C19orf47, FGGY, FIRRM, UBR7, FYN, STK36, ADAM10, MVK, PHF20, AGK, JMJD6, SLC3A2, PRKDC, ATF7IP2, DPF2, PRKACA, TPH2, NCOR2, GSK3B, ORC2, ERCC6L, ITGA7, PYGO2, SMARCD3, SPHK1, SNORC, DLG4, BTD, CHKB, EIF2AK2, PLXNA3, BRWD1, DGKD, IFNAR2, BRAF, DYRK1B, EPHB2, RPL5, SEMA4B, NR2F6, PSIP1, MFGE8, PIP4K2C, HDAC8, CD63, ARID2, PRMT3, PFKFB4, IKBKG, SRCAP, CD55, PGAP6, ACTR2, RBBP7, CHKA, NAGK, CHAF1B, BRD10, ULK2, MBD6, NDUFA10, TEC, RAD54B, ADORA1, SLC39A10, ARID4B, CLK2, CALR, TMED9, MTF2, ADH7, CLMB, SLC29A4, PANK3, CHEK1, RPL18A, MAPK9, ZNF814, CBFA2T2, MAPK12, SMYD4, IRAK1, SUV39H1, SETD1B, ARID1B, JADE2, ABL1, PSKH1, CIT, TNFRSF1A, MDM2, SSR1, RYK, TAAR1, TTBK2, ZNF775, PIK3R3, TGFBR3, PTGFRN, C10orf88, CCDC126, SYK, C6orf141, TSPYL1, RCOR1, TJP1, TAF8, ING5, ITPK1, SIRT5, RNF20, CRACD, SETDB1, EZH2, ACVR2B, NEK11, POLR2D, CSNK1A1, CERT1, LRP10, DTYMK, JADE1, TMEM35B, CDC5L, SLC39A14, TRIM28, BSG, NCR3LG1, CLOCK, TNK2, DGKE, SIRT7, NEU1, NEK6, DGKI, REX1BD, NEO1, BRD2, MIER2, SATB1, NR2F1, SEMA4C, HEG1, GSK3A, STC1, CDK20, ATPSCKMT, SLK, RIPK1, PRMT6, PSMB2, SHLD1, PHF3, DYRK1A, ACP2, CSK, C2orf81, CSNK2A2, LRP4, NCOA3, IL6ST, FBXO10, TGFBR2, MAPK15, BET1, PINK1, CAMK1, PGK1, RSKR, COQ8B, ADCK2, SPI1, NLGN2, KITLG, CSNK1G2, RPL35A, PKN1, ACTL6A, MDM4, RPL36, SP140L, RERE, INO80E, TMED4, DAPK1, PLPP1, EPHB4, CARM1, HNF4G, RPS6KB2, FASTK, EFNA4, FAM171A2, FAM234B, BRD8, C1orf53, DGUOK, RPL9, ARLN, SMARCA4, DPP7, ZHX2, KDM3B, SIRPA, PBRM1, ST3GAL4, COPS2, PIK3C2A, NRBP1, AK6, TNC, ZFTA, COPS8, CDK8, BATF, TSSK4, LATS2, NAT10, RCOR2, CMPK1, EP300, SMARCE1, FAT1, CDK4, SLC46A1, BTN3A3, AKT2, SLCO3A1, KAT6A, BCKDK, NTSR1, PAK2, AK2, SPMIP4, EIF2AK1, HDAC6, NAGPA, ERN1, POU4F2, EIF2AK3, PIK3CB, ITPKC, MAPKAPK2, COPS4, DLG5, MTA1, PMVK, PHKA1, PRKCZ, UHRF2, PANK1, LMAN2, SMIM29, SLC23A2, ATF7IP, PODXL, LAMP2, CCDC32, RSAD1, LRRK1, PIN1, JAG1, IFT56, ACTR8, IGF1R, CHD6, OGA, AGRN, CDK2, PEX39, LDLR, RPN1, BACE1, THRA, LAMA1, CTCF, SSR2, RXFP2, FGFRL1, ACTN1, CLK3, TP53BP1, SETD4, AKAP1, GRK2, UHMK1, SETD5, PIK3R4, SLC9D1, RPL30, PDPK1, NUP205, HBP1, BCR, TBXA2R, ZGPAT, ITPKA, PIEZO1, CDK10, C6orf47, ATR, NOPCHAP1, SLC9A1, PRKD2, ATP6V0A2, DAPK3, DCBLD2, PLK3, PIK3C2B, MAPK13, HDAC1, MARK3, INO80D, POLA1, STAT5A, TKFC, ERBB3, NPHS2, KIAA0232, PAK4, TESK1, JUN, FCRL4, CPZ, COPZ1, CAMKK1, TLR8, CPD, SUCO, KIAA0930, ITM2B, PDCD1LG2, RBX1, RAB5IF, ARID4A, STK40, FXR1, PI4KB, LNPEP, EHMT2, HYAL2, PAK1, IFNGR1, KDM5B, PRDM11, NXPH4, JAG2, RPS24, TMEM231, FRAS1, PRKD3, XYLB, ADGRG6, CD40, ABCA7, LHX5, SNAPC4, SUDS3, VMA22, ADGRA3, IL22, HDAC5, AKT1, SPATA16, LIMK1, BCAN, C3orf38, MSL3, HIPK2, CXCL16, SEMA4F, OXSR1, ARRB2, TMED7, ICAM3, FEZ2, ATM, CHD1L, SMARCC2, CACNA2D1, ALCAM, OLIG2, KAT5, GRK3, NPTN, PKN3, CHMP4C, C2orf72, L3MBTL1, TLR4, NUP133, C4orf36, C15orf61, PLK4, PIK3C3, MBD4, HP1BP3, TAS2R9, PRKAA1, GPI, RALB, RIPK2, MKNK2, RCOR3, UHRF1, BTAF1, PRDM15, C3orf18, SEMA6B, NTPCR, EPC1, TDRKH, DNMT3A, CHD8, NRBP2, COL6A1, HDAC3, PRKAR2A, TGFBR1, TRERF1, SLC12A9, ING2, RPS9, MAGEB3, PRMT1, SLC44A1, KATNIP, KTI12, MNT, PHKG2, MAPK11, PLA2G2E, RPS13, LAMB2, P3H1, TWF1, FMR1, VRK3, NFKB1, PRKAG2, MINK1, MAP2K3, KIAA1671, SMNDC1, PIP4K2A, PSMC4, TRAPPC14, MBD5, MAP3K14, EIF2AK4, ULK4, SIDT2, ASXL1, NLRP5, ST3GAL1, MAPK1, SIRT2, ALKBH1, RAI1, LRP12, HLA-F, FER, FBXL19, MLLT6, NPSR1, CILK1, SFMBT1, KRT77, ABL2, CDK19, EPHA2, MTA2, ADGRE5, HUNK, CDK9, MAPK8, CD68, PRMT9, NPM1, TMEM179B, C3orf62, PRMT2IP, CASD1, TNFRSF21, MARK2, SMIM7, INSR, NDUFAF8, ZNF827, PIP4K2B, ACVR2A, UCK2, KDM4B, NEK4, IL1RAP, HNRNPK, RPS19, MMGT1, MFAP3, SMC2, PRNP, BMP2K, TGM6, VSIG10, KRT74, PLTP, STK11, NUP54, BCL3, LTK, RUNX2, DYRK3, POLR2F, MYOF, MAP3K4, ZNF2, TARDBP, HMGB2, ILRUN, TRIB1, ECE1, FAM241A, STK38, TERF2, BCL11A, EPOP, HNF4A, TEDC1, KIRREL1, NR2C1, GALK2, C20orf96, CD46, ARAF, C6orf136, GLMP, C6orf120, DNAJC2, MAP4K2, PPARA, TAAR8, ANO6, PIM2, GABRB3, CDK13, PTK7, TRIR, SMYD2, TK1, E2F7, LTBR, BMPR1A, PDK3, GMEB1, JUND, MICA, CCDC171, ICAM5, HSPG2, JARID2, RFX1, TRPM7, TOPBP1, QSOX1, CSNK1G3, NOTCH1, CD83, PWWP2A, BLTP1, BRD9, CDIN1, EMC1, TMEM9, REV1, CHD2, WDR5, HLA-A, SLC8B1, SUV39H2, OR12D2, ITGA5, TCF12, TADA2B, NUP93, PRKCQ, SETD1A, TMEM144, CHMP4B, OXSM, ROCK2, SATB2, TPK1, CNTNAP1, TIMP1, SMC3, MTNAP1, FN1, ZSCAN21, KMT2B, BRWD3, DSG2, DNMT3B, PRKCI, CXorf38, PTTG1IP, MKNK1, CHD4, C12orf43, BTN2A1, DAG1, MAP3K2, CKB, AK9, MGMT, FGFR1, NKX2-2, CBX5, NADK, ARID3A, SLC6A6, STK3, PSMC2, ADAM9, MIER1, PHC2, CDK5R1, WNK4, CRIM1, GDF15, ZFAT, PRMT5, DCBLD1, NCOR1, ANGPTL4, RUVBL1, PARP2, CBX8, NIPBL, MELK, NSD3, CDK16, TMCC1, STAT1, RBBP5, PWWP2B, MOSMO, CALM3, HLA-B, ASF1B, F11R, SUSD1, SAR1B, YBX1, MAP3K1, HIRA, KDM5A, STK17A, TMEM132A, AURKB, KIAA1143, MRGPRD, ALG13, TRIM42, WHR1, SIK3, ATP1B3, PRKCD, GPR107, PASK, UQCC6, SUZ12, PSMC1, TMEM87A, KAT7, CNNM3, L3MBTL3, PRKAB1, RIOX2, PFKL, SUPT7L, KAT2A, NME4, EEF2K, GNE, CHUK, SCMH1, HDAC11, ILK, PRPS1, GMEB2, GLYR1, KLF5, KAT2B, ITGA3, CYP7A1, ATAD2, DNAJC1, NCLN, VDAC1, HDAC4, ING3, ATRX, CKS2, BAHD1, UGT8, SMARCD1, MAST4, RXRB, MR1, MAP3K13, ERCC6, DNAAF10, ASXL2, TAOK1, CNNM4, PI4KA, CHEK2, KDM2A, NPR2, CDK1, DSTYK, BMP1, CD164, TTK, ZHX1, IKBKE, BAIAP2, CAPNS1, MAGI1, SLCO4A1, OSTM1, PALS1, PRKAG1, NSD1, EPHA1, CREBBP, ERBB2, CLDN12, PTPRK, HDGF, MAP2K5, ULBP3, TMEM175, TLR2, SCYL3, ATP6AP1, RPS7, RAF1, TOP6BL, CHRAC1, TRIB3, APLP2, RPS6KL1, DBF4B, CD274, RNF40, MAST2, ARK2N, MPHOSPH8, PHC3, TWF2, CREG1, ADCK1, DGCR2, LCOR, ZMYND8, IGF2R, NLK, AIRIM, MAP3K7, PLAGL1, S1PR2, PBK, CD44, CBX7, HAT1, CYTH1, IL13RA1, ATRAID, EFNA5, APLP1, DGKQ, ASIC1, RPS6KB1, SIRT6, NUP98, TPBG, FGFR4, STK25, COPA, RPS6KA3, INO80C, VEGFA, EVI5L, KIAA2013, MCRIP2, QSOX2, HELLS, PHF13, CDK6, SIN3B, BAZ2A, C12orf60, LTB4R, PRP4K, PIWIL3, SPPL2B, RIOK3, ATP1A3, ZDHHC5, OR9Q2, KMT5B, MOK, TTYH3, ITFG1, KDM7A, OR52E8, IL27RA, SSRP1, KRT25, DCK, KLHDC4, ITGA6, ENPP4, TTC31, MFAP3L, C9orf40, NECTIN2, STIM1, MAP3K10, MAN2B2, PES1, CHD9, CERK, SPINDOC
Column: 41417_2025_874_MOESM4_ESM.xlsx-gRNA_Design-Gene_name; 41417_2025_874_MOESM5_ESM.xlsx-Screen-Gene_name

Paper: PMC11946898
